Paper: PMC9800263 (part 5 of 5)
Gene lists read by software from the paper's tables and supplementary files (Rummagene). Names were converted to human gene symbols, whatever the organism studied; row order is not kept.

Column: mmc2.xlsx-Down_in_PC-3_1_ug_pDNA-Gene_Name
Genes (361): ACACA, ACO1, ACTR3B, ADGRA3, ADGRF1, ADGRF5, ADGRG1, ADGRG6, AFAP1L2, AGAP1, AHDC1, AIF1L, AK3, AK5, AKT3, ALDH3A1, ALDH3A2, ANKS6, AOX1, APOBEC3C, ARB2A, ARHGAP28, ARHGDIB, ARRB1, ATP8A2, ATPSCKMT, AWAT2, BLOC1S6, BRI3BP, BRME1, C1QL3, C21orf58, C2CD2, C5, C5orf47, CABLES1, CABP7, CACNG4, CARD10, CASP14, CASTOR2, CBX5, CBX7, CCN2, CCNE2, CCNF, CDC42BPG, CDCA3, CDK1, CDK19, CEBPA, CERK, CFAP126, CFAP210, CGN, CHML, CHST6, CILK1, CLCN4, CLDN11, CLOCK, CLXN, CMTM4, CNKSR2, COL3A1, COL6A3, CPA4, CSPG5, CSRNP3, CTDSPL, CXCL12, CYFIP2, DCAF8L2, DHFR, DMBX1, DNASE2B, DOCK2, DSC3, E2F1, E2F2, E2F8, EEPD1, EFHC2, EML6, EPHA1, EPHB6, EPN3, F2R, F2RL1, FAABTP, FABP4, FAM111B, FAM131B, FAM171A1, FAM184A, FAM222A, FAM81A, FARP1, FBLN7, FBXO5, FITM2, FOXA2, FOXN3, FOXR1, FREM1, GABBR2, GALNT10, GASK1B, GET1, GINS2, GJA5, GLP2R, GNA14, GNAZ, GNB3, GNG13, GPAM, GPLD1, GPR137C, GPR4, GRIN3A, GRPR, GXYLT2, H2AZ2, HDAC4, HEYL, HIPK2, HIVEP3, HLF, HMCN1, HOXA13, HOXB13, HPGD, HS3ST5, HSD17B2, IGF2BP1, IGFBP5, IGFBPL1, INHBB, IQSEC1, ITGA6, JPH2, KANK2, KATNAL1, KCNB1, KCND2, KCNMA1, KCNN4, KIAA1210, KIAA1549L, KIF20A, KIF26A, KLF12, KLLN, KRT15, KRT32, KSR2, LGI2, LGR5, LHX2, LIPT2, LNP1, LONRF2, LOXL4, LRRC45, LUZP2, MACF1, MAGEB10, MAN1A2, MANSC4, MAP2K6, MAP7D2, MAP7D3, MAPKAP1, MCM6, MGAT5, MKI67, MLC1, MMP16, MSI2, MTARC1, MXD3, MYB, MYBL2, MYH15, NACC2, NANOS1, NCAPD2, NDP, NECTIN1, NEFL, NEFM, NEURL1B, NFIA, NFIX, NOG, NOVA2, NOX5, NPTXR, NPY1R, NPY2R, NR2F1, NRTN, NT5DC2, NTNG1, NUAK1, OLFM2, OLFML2A, OLFML2B, OPN3, P2RY2, PACSIN1, PADI1, PALMD, PAPSS2, PAQR8, PARVG, PBX1, PCDH18, PDE1C, PDE3B, PDE5A, PDGFB, PDK3, PDXDC1, PDZD8, PHACTR3, PHEX, PHRF1, PHTF2, PITPNM3, PKHD1, PLD1, PLPPR4, PLPPR5, PLXNA4, PMEPA1, PNMA1, PPP1R1B, PRAC1, PRAC2, PRAG1, PREPL, PREX1, PRKAR2A, PRKCA, PRKDC, PROM2, PRR11, PRRT3, PRSS35, PTPN11, PTPN5, PURG, PXDN, RAB26, RAB30, RAB40B, RAB4A, RASL11A, REPS2, RFLNB, RGS3, RGS9BP, RIBC2, RIMS4, RNF182, ROR1, RPS6KA6, RSPH1, RTL3, SACK1D, SEMA6B, SERPINF1, SESN3, SETD7, SH3GL3, SHISA2, SHISA3, SKA2, SLC12A2, SLC14A1, SLC16A14, SLC16A5, SLC18A2, SLC23A2, SLC26A5, SLC27A3, SLC35B4, SLC4A8, SLC5A3, SMAD6, SMIM3, SNTB2, SNX30, SORL1, SPARC, SPC24, SPC25, SPDEF, SPTB, SPTLC3, SSTR5, STEAP4, SULF2, SYK, SYT12, TACC1, TAGLN3, TBC1D21, TDRD6, TENM1, TFAP2C, TIAM1, TIMM21, TLCD4, TLL1, TLN2, TM6SF1, TMCC3, TMEM117, TMEM168, TMEM170B, TMEM221, TMEM252, TMPRSS3, TMX4, TNFRSF11A, TNIK, TNS4, TOP2A, TOX2, TREX2, TRHDE, TRIM2, TRPV2, TRPV6, TSPEAR, TTC3, TTL, UBASH3A, UBE2QL1, UBE4B, UBXN10, UHRF1, UNC119B, USP13, USP22, VASH1, VAV3, VDR, VPS26B, VSIG2, WNT5A, WNT7A, ZBTB8B, ZHX3, ZMAT3, ZNF488, ZNF521, ZYG11B
